Gene lists read by software from the paper's tables and supplementary files (Rummagene). Names were converted to human gene symbols, whatever the organism studied; row order is not kept.

Genes (14): PIK3R3, BAD, PIK3R1, PIK3CA, PLA2G4A, SKAP2, PTGS2, MAPK12, NFATC2, RAF1, PIK3CD, PIK3CB, PXN, PPP3CC
Column: 41598_2025_14343_MOESM2_ESM.docx-0-Gene_names

Genes (27): PCGF5, LHX5, TCF3, INHBA, WNT3, FZD3, PIK3R1, PIK3CD, FGFR2, WNT5A, WNT8B, FGFR1, PIK3CB, WNT9A, WNT10B, FGFR3, WNT10A, DVL2, MAPK12, PIK3CA, MYC, WNT8A, PIK3R3, RAF1, DLX5, BMPR2, FGFR4
Column: 41598_2025_14343_MOESM2_ESM.docx-1-Gene_names

Genes (21): PGAM5, BIRC3, SELE, PIK3CB, MLKL, MAP3K5, NFKB1, RPS6KA5, RIPK3, TRAF2, PIK3CD, NOD2, PIK3R1, PTGS2, MAPK12, PIK3CA, TNFRSF1B, PIK3R3, CHUK, MAP3K7, DNM1L
Column: 41598_2025_14343_MOESM2_ESM.docx-2-Gene_names

Genes (26): PIK3R3, SIRT1, PPP3CC, PIK3R1, MAPK12, PIK3CA, CCNE1, NFKB1, MYC, HLA-C, PIK3CD, PPID, CHEK1, CACNA1D, ETS1, RAF1, CDC25A, HIPK2, PIK3CB, HLA-G, RASSF5, E2F2, TRPV4, HIPK3, NFATC2, RBBP4
Column: 41598_2025_14343_MOESM2_ESM.docx-3-Gene_names

Genes (31): VWF, FLT4, COL9A1, COL4A5, EGF, TNN, CRKL, BAD, HGF, ITGB7, PIK3R3, PXN, PIK3CD, ERBIN, LAMC1, LAMB1, SHC3, RAF1, PIK3CA, PPP1R12C, PIK3R1, PIK3CB, CRK, BIRC3, THBS4, SRC, COL4A6, MYLK3, LAMA5, TNR, COL9A3
Column: 41598_2025_14343_MOESM2_ESM.docx-4-Gene_names

Genes (46): MYC, OSMR, IFNA6, FGFR2, IRS1, ITGB7, PIK3R3, RAF1, TEK, ERBB2, PIK3R5, EGF, LAMA5, FLT4, THBS4, CEP43, PIK3AP1, NTRK1, HSP90AB1, FGFR4, COL9A1, PIK3CB, TLR4, TLR2, LAMC1, BAD, CCNE1, NFKB1, PPP2R3B, PIK3R1, TNR, COL9A3, TNN, PIK3CD, LAMB1, IL4R, HGFAC, CHUK, THEM4, CHRM2, VWF, FGFR3, COL4A6, GYS2, COL4A5, PIK3CA
Column: 41598_2025_14343_MOESM2_ESM.docx-5-Gene_names

Genes (42): MECOM, TEK, CACNA1G, CACNB3, CACNG8, MAP3K3, CACNB2, PPM1A, MAP3K5, CRKL, CACNA1D, NFKB1, DUSP8, PPM1B, RAF1, MAPK8IP1, RPS6KA5, MYC, EGF, HSPA1L, MAPK12, FGFR4, ERBB2, RASGRP2, FGFR3, CHUK, SRF, RPS6KA2, STK3, CACNA1I, FGFR2, FLT4, CRK, FGFR1, NTRK1, MAP3K7, HGF, TRAF2, PPP3CC, CACNG5, RASGRP4, PLA2G4A
Column: 41598_2025_14343_MOESM2_ESM.docx-6-Gene_names

Genes (33): HGF, RAF1, FGFR4, FGFR3, PIK3R3, CHUK, PLA2G12B, GAB1, PLA2G2D, PIK3CD, ETS1, RGL1, PLA2G3, NFKB1, RASGRP4, PIK3CB, FLT4, HTR7, RIN1, FGFR2, EGF, RASA3, RASGRP2, TEK, NTRK1, PIK3CA, RASSF5, PLA2G4A, PIK3R1, BAD, SHC3, RALGDS, FGFR1
Column: 41598_2025_14343_MOESM2_ESM.docx-7-Gene_names

Genes (12): ITGB6, COL1A2, THBS1, HSPG2, COL1A1, COL6A1, TNC, SV2A, COL6A2, COL6A3, FN1, LAMA4
Column: 41598_2025_14343_MOESM3_ESM.docx-0-Gene_names

Genes (18): PTK2, BRAF, COL6A3, COL1A2, FN1, COL1A1, THBS1, FLNC, VASP, COL6A2, ITGB6, SOS1, MYLK4, SHC4, TNC, ACTN4, LAMA4, COL6A1
Column: 41598_2025_14343_MOESM3_ESM.docx-1-Gene_names

Genes (23): STK11, TNC, LPAR4, CDK6, COL6A3, ATF6B, COL1A1, SOS1, COL1A2, IL4, LPAR2, FN1, YWHAZ, PTK2, ITGB6, EFNA5, COL6A2, COL6A1, IKBKB, CREB3, THBS1, PPP2R5D, LAMA4
Column: 41598_2025_14343_MOESM3_ESM.docx-2-Gene_names

Genes (8): RUNX2, COL1A1, DSPP, SPP1, IBSP, BGLAP, GAPDH, DMP1
Column: 41598_2025_14343_MOESM4_ESM.docx-0-Gene

Paper: PMC12322110
